Paper: PMC9779631
Source: Rummagene, which extracts columns of genes from supplementary tables. Genes are given as human symbols even where the study used another organism, and not in the table's order.

Column: ijms-23-15817.nxml--mRNA
Caption: °C, 10 s, and elongation (72 °C, 5 s). Primer sequences are listed in **Table 6**  RT-qPCR primersPRDX2PKD2AQP1SOD3ACTB
Genes (14): AQP1 ATP2B4 CYBA FOXO1 KCNMA1 KLF2 MELK PKD2 PRDX2 PRNP SNCA SOD3 THBS1 TXNIP

Column: ijms-23-15817.nxml--Concentration_of_Protein_ng_mL
Caption: °C, 10 s, and elongation (72 °C, 5 s). Primer sequences are listed in **Table 6**  RT-qPCR primersPRDX2PKD2AQP1SOD3ACTB
Genes (5): AQP1 KLF2 PKD2 PRDX2 SOD3
